Paper: PMC5682290 (part 2 of 2)
Gene lists read by software from the paper's tables and supplementary files (Rummagene). Names were converted to human gene symbols, whatever the organism studied; row order is not kept.

Column: 41467_2017_1458_MOESM14_ESM.xlsx-Supplementary_Data_12-Unnamed_9
Caption: cells, with presumably a stabilizing editing effect, termed “stabilized while edited” (SWE, Supplementary Data **12**)  Supplementary Data 12
Genes (2426): AASDH, AASDHPPT, ABCB6, ABCB7, ABCC1, ABCC2, ABCD3, ABCE1, ABCF3, ABHD14B, ABHD3, ABHD4, ABI1, ABL1, ABTB2, ACAA1, ACADM, ACAP2, ACAT1, ACAT2, ACBD3, ACBD5, ACIN1, ACO1, ACOT13, ACOT2, ACOT9, ACP1, ACP2, ACP6, ACSL3, ACTB, ACTG1, ACTR10, ACTR1A, ACTR2, ACTR3, ACYP2, ADA, ADAM15, ADAM17, ADAM9, ADAR, ADH5, ADI1, ADIPOR1, ADIPOR2, ADISSP, ADK, ADNP, ADSL, ADSS2, AGBL5, AGTRAP, AHCY, AHCYL2, AHSA1, AIMP1, AIMP2, AIP, AJUBA, AKAP8L, AKIP1, AKR1A1, AKR1B1, AKR1C2, AKT1, AKT1S1, ALAS1, ALDH16A1, ALDOA, ALDOC, ALG13, ALG3, ALG5, ALKBH7, ALPK2, ALPP, ALYREF, AMD1, ANAPC16, ANKFY1, ANKIB1, ANKLE2, ANKRA2, ANKRD10, ANKRD28, ANLN, ANO6, ANXA1, ANXA11, ANXA2, ANXA3, ANXA5, ANXA6, ANXA7, AP1M1, AP2A2, AP2M1, AP2S1, AP3B1, AP3S1, APEH, APEX1, APEX2, APH1A, API5, APLP2, APOL2, APP, AQP3, ARAF, ARCN1, ARF3, ARF4, ARF5, ARFGAP2, ARGLU1, ARHGAP17, ARHGAP18, ARHGEF1, ARIH2, ARL4D, ARL6IP1, ARL6IP4, ARL6IP5, ARL8B, ARNT, ARPC1B, ARPC2, ARPC3, ARPP19, ARRB2, ARV1, ASAH1, ASCC1, ASCC3, ASF1A, ASH2L, ASPH, ASPM, ASS1, ATF3, ATF4, ATF6, ATG101, ATG12, ATG4A, ATG4B, ATG5, ATIC, ATL3, ATMIN, ATN1, ATP1A1, ATP1B1, ATP1B3, ATP2A2, ATP2B1, ATP2C1, ATP5F1C, ATP5IF1, ATP5MC1, ATP5MC2, ATP5ME, ATP5MJ, ATP5PD, ATP5PF, ATP6AP1, ATP6V0B, ATP6V0C, ATP6V0D1, ATP6V1B2, ATP6V1C1, ATP6V1D, ATP6V1F, ATP6V1G1, ATP6V1H, ATPAF1, AUP1, AURKA, AURKAIP1, AURKB, AVPI1, AXL, AZI2, AZIN1, B2M, B3GAT3, B4GALT1, B4GALT3, B4GALT5, BABAM1, BAG2, BAIAP2L1, BAK1, BAMBI, BAZ1B, BBS2, BBS4, BCAS2, BCCIP, BCKDHA, BCKDK, BCL2L13, BCLAF1, BFAR, BLMH, BLVRA, BMP2, BMP6, BNIP3, BNIP3L, BOD1, BPGM, BRCC3, BRD7, BRD8, BRD9, BRI3, BRK1, BRMS1, BSDC1, BST2, BTBD1, BTBD3, BTG3, BTN2A1, BUB3, BUD23, BZW2, C11orf24, C14orf119, C17orf58, C18orf21, C19orf53, C1D, C1GALT1C1, C1QBP, C1QTNF6, C1R, C1S, C1orf122, C1orf35, C2orf68, C4BPB, C4orf33, C5orf15, C5orf22, C6orf120, C6orf62, C6orf89, C7orf25, C8orf33, C9orf78, CAB39, CALCOCO1, CALM3, CALU, CAMK2D, CAMK2G, CAMSAP2, CAP1, CAPG, CAPN1, CAPN2, CAPN7, CAPZA1, CAPZA2, CAPZB, CARHSP1, CARMIL1, CASP4, CASP9, CAST, CAV1, CAV2, CAVIN1, CAVIN3, CBR1, CBX1, CBX3, CCDC12, CCDC124, CCDC167, CCDC25, CCDC47, CCDC51, CCDC59, CCDC66, CCDC77, CCDC85B, CCDC86, CCN2, CCN5, CCNA2, CCND3, CCNG1, CCNI, CCNL1, CCNQ, CCT4, CCZ1, CD151, CD2AP, CD320, CD44, CD46, CD47, CD55, CD58, CD59, CD70, CD83, CD9, CDA, CDC16, CDC20, CDC23, CDC25B, CDC26, CDC34, CDC42BPB, CDC42SE1, CDC42SE2, CDC45, CDC6, CDCA5, CDCA7L, CDIPT, CDK1, CDK10, CDK16, CDK2, CDK2AP1, CDK7, CDKN1A, CDKN2AIP, CDKN3, CDR2, CEBPZ, CELF1, CEMIP2, CENPA, CENPH, CENPM, CENPQ, CEP20, CEP55, CEP57, CEP70, CEP95, CERS2, CERS5, CETN2, CETN3, CFAP20, CFAP298, CFDP1, CFL2, CHAC2, CHCHD1, CHCHD10, CHCHD5, CHCHD7, CHD1L, CHEK1, CHEK2, CHMP2B, CHMP4B, CHMP7, CHORDC1, CIAO2A, CIAO2B, CIAPIN1, CITED4, CIZ1, CKAP4, CKB, CLDND1, CLEC2B, CLIC4, CLINT1, CLIP1, CLN5, CLP1, CLPB, CLPP, CLPX, CLTC, CMAS, CMBL, CMPK1, CMTR1, CNBP, CNIH1, CNIH4, CNN2, CNOT2, CNOT8, CNPPD1, CNPY3, COASY, COBL, COG4, COG7, COL12A1, COL15A1, COL4A2, COL8A1, COMMD2, COMMD4, COMMD5, COMTD1, COPA, COPB1, COPE, COPS2, COPS4, COPS5, COPS7A, COPS7B, COPS8, COPS9, COQ2, COQ3, COQ4, COQ5, COQ9, CORO1B, CORO1C, COTL1, COX11, COX17, COX4I1, COX6A1, COX8A, CPEB4, CPNE8, CPSF2, CPSF6, CPSF7, CREG1, CRELD2, CRIP2, CRIPT, CRK, CRTAP, CRTC3, CRYZ, CRYZL1, CS, CSDE1, CSK, CSNK1A1, CSNK1D, CSNK1E, CSRP1, CSTB, CSTF1, CSTF3, CTBP1, CTDNEP1, CTNNA1, CTNNB1, CTNNBL1, CTPS2, CTR9, CTSB, CTSF, CTTN, CUEDC2, CUL2, CUL4A, CUL4B, CUL7, CUTC, CWC22, CXCR4, CYB5A, CYB5B, CYBA, CYBRD1, CYC1, CYLD, DAB2, DAD1, DAG1, DAP, DARS1, DARS2, DAZAP2, DBN1, DBNL, DBR1, DCAF12, DCAF13, DCAF6, DCAF8, DCAKD, DCPH1, DCTD, DCTN1, DCTN2, DCTN3, DCTN5, DCTN6, DCTPP1, DCUN1D4, DDA1, DDB1, DDB2, DDIT4, DDOST, DDX1, DDX18, DDX19B, DDX20, DDX24, DDX27, DDX41, DDX46, DDX47, DDX50, DDX56, DECR1, DEDD, DEGS1, DEK, DENND5A, DEPDC7, DERA, DERL2, DGKA, DGKD, DGUOK, DHCR24, DHCR7, DHRS1, DHRS3, DHRS7, DHX15, DHX32, DHX34, DHX35, DHX36, DHX9, DIABLO, DIAPH1, DIAPH3, DIO2, DLG5, DLGAP5, DLST, DMAP1, DMKN, DMTF1, DNAJA1, DNAJB1, DNAJB11, DNAJB4, DNAJB6, DNAJC1, DNAJC10, DNAJC11, DNAJC13, DNAJC15, DNAJC21, DNAJC24, DNAJC8, DNAJC9, DNPEP, DNTTIP1, DNTTIP2, DPF2, DPH5, DPM1, DPM2, DPP7, DPY30, DRAM2, DRAP1, DRG2, DROSHA, DTD1, DTNBP1, DUSP12, DUSP3, DUT, DVL2, DYNC1H1, DYNC1I2, DYNC1LI1, DYNC1LI2, DYNLL2, DYNLT3, E2F4, EAPP, EBNA1BP2, EBP, ECD, ECE1, ECI1, EDC3, EDEM1, EED, EEF1A1, EEF1AKMT1, EEF1D, EEIG1, EFEMP1, EFHD2, EFTUD2, EGFR, EHBP1, EHD2, EI24, EIF1B, EIF2AK1, EIF2AK2, EIF2AK4, EIF2B1, EIF2B3, EIF2D, EIF2S3, EIF3D, EIF3F, EIF3G, EIF3H, EIF3I, EIF4EBP2, EIF4G3, EIF5B, EIF6, ELAC2, ELAVL1, ELF3, ELK1, ELOA, ELOC, ELOVL1, ELOVL6, ELP1, ELP2, EMD, EMG1, ENO3, ENOPH1, ENY2, EPDR1, EPHX1, EPRS1, EPS8L2, ERAL1, ERCC3, ERF, ERG28, ERGIC1, ERGIC2, ERGIC3, ERI1, ERLEC1, ERP44, ESD, ESF1, ESYT2, ETFB, ETHE1, ETS2, EXO1, EXOC3, EXOC7, EXOSC1, EXOSC10, EXOSC3, EXOSC4, EXOSC5, EXOSC8, EXOSC9, EXT1, EXT2, EYA4, EZH2, F11R, FAAH2, FADD, FADS3, FAM107B, FAM120A, FAM13A, FAM162A, FAM177A1, FAM234A, FAM32A, FAM50A, FANCG, FARS2, FARSA, FARSB, FBLN1, FBN1, FBXL12, FBXL15, FBXL5, FBXO22, FBXO3, FBXO30, FBXO38, FBXO7, FBXO9, FCF1, FDPS, FDX1, FEM1B, FEN1, FERMT2, FEZ2, FGFBP1, FGFR1OP2, FH, FHIP2A, FHL2, FIBP, FIP1L1, FKBP10, FKBP2, FKBP8, FKTN, FLAD1, FLII, FLNA, FLOT2, FNBP4, FNTA, FOS, FOXC1, FOXK2, FOXRED1, FTSJ1, FUBP1, FUBP3, FUCA2, FUNDC2, FURIN, FUS, FXR1, FXR2, FXYD5, FZD6, G3BP1, G3BP2, G6PC3, GABARAP, GABARAPL1, GABARAPL2, GADD45A, GAL, GALE, GALNT2, GALNT7, GALT, GANAB, GAPDH, GATB, GATD3, GBA1, GBF1, GCHFR, GCLC, GCLM, GCNT2, GCSH, GDA, GDAP1, GDE1, GDI1, GDI2, GEMIN2, GEMIN4, GEMIN7, GET3, GFM1, GGCT, GGNBP2, GIGYF2, GINS1, GINS3, GLA, GLB1L, GLE1, GLG1, GLMP, GLRX, GLT8D1, GLUL, GM2A, GMCL1, GMDS, GMPPA, GMPR2, GNAI2, GNAI3, GNB2, GNG11, GNG12, GNG5, GNL2, GNPDA1, GNPNAT1, GNPTG, GNS, GOLGA2, GOLGA3, GOLGA5, GOLGA7, GOLGB1, GOLM2, GOLPH3, GOLT1B, GORASP2, GOT2, GPAA1, GPAT4, GPD2, GPER1, GPKOW, GPN2, GPN3, GPNMB, GPR108, GPS2, GPX1, GPX4, GPX8, GRAMD2B, GRHPR, GSDME, GSK3A, GSN, GSPT1, GSR, GSTK1, GSTM4, GTF2H1, GTF3C2, GTF3C3, GTF3C5, GTF3C6, GTPBP4, GTPBP8, GUK1, GYS1, H1-2, H2AC11, H2AC17, H2AX, H3C2, H4C2, H4C3, HACD1, HACD3, HACL1, HACL2, HADH, HADHA, HADHB, HARS1, HARS2, HAT1, HAX1, HCCS, HCFC1R1, HDAC1, HDAC3, HDAC8, HDDC2, HDGF, HDGFL2, HDLBP, HECTD1, HECTD3, HERPUD1, HEXA, HEY1, HFE, HIBADH, HIF1A, HIGD1A, HIGD2A, HINT2, HMG20B, HMGB2, HMGB3, HMGCS1, HMGN4, HMOX1, HMOX2, HNRNPA0, HNRNPAB, HNRNPDL, HNRNPH3, HNRNPL, HNRNPUL1, HOMER3, HPCAL1, HPD, HPDL, HPRT1, HPS3, HSD17B10, HSD17B11, HSD17B12, HSD17B7, HSDL2, HSP90AA1, HSP90AB1, HSPA13, HSPA4L, HSPB1, HSPB7, HSPB8, HSPBAP1, HSPD1, HSPH1, HTATSF1, HTRA2, HUS1, IBTK, ID2, ID3, IDE, IDH1, IDH3B, IDH3G, IDI1, IER2, IER3IP1, IER5, IFIT1, IFIT3, IFITM1, IFT25, IFT27, IFT43, IFT80, IGBP1, IGF2BP3, IGFBP3, IGFBP4, IKBKG, IL13RA1, IL17RC, IL18, IL1RAP, ILK, ILKAP, ILRUN, IMP4, IMPA2, INSIG1, INSL4, INTS10, INTS7, IP6K2, IRAK1, IREB2, IRF2BP2, IRF3, ISCA2, ISCU, ISG15, ISOC2, IST1, ITFG1, ITGA3, ITGAV, ITGB1, ITGB1BP1, ITGB5, ITM2B, ITM2C, ITPA, ITPK1, ITSN1, IVNS1ABP, IWS1, JAGN1, JAK1, JOSD1, JPT1, JUNB, JUP, KAT2A, KAT5, KAT7, KCTD20, KCTD3, KDELR1, KEAP1, KHDRBS1, KIAA1191, KIAA2013, KIF11, KIF13A, KIF18A, KIF1B, KIF21A, KIF22, KIF2C, KIF3B, KIF4A, KIFAP3, KIFBP, KITLG, KLC1, KLF10, KLF13, KLHDC2, KLHDC3, KLHL13, KLHL20, KLHL7, KMT5A, KNTC1, KPNA3, KPNA6, KRCC1, KRT10, KRT17, KRT18, KRTCAP2, KTN1, KXD1, KYAT1, KYNU, L1CAM, LACTB2, LAMB2, LAMC1, LAMP1, LAMP2, LAMTOR2, LANCL1, LARP4, LARP7, LAS1L, LBR, LDB1, LDHA, LDOC1, LENG8, LEO1, LETMD1, LGALS3BP, LGMN, LIG3, LIMCH1, LIPA, LIX1L, LLPH, LMAN2, LMAN2L, LNPEP, LNPK, LRP10, LRP11, LRPAP1, LRRC42, LRRC59, LRRC8A, LSM10, LSM12, LSM14B, LSM3, LSM4, LSM5, LSM6, LSS, LTBR, LUC7L, LUC7L3, LY6K, LYAR, LYPD3, LZIC, MAD2L1, MAD2L1BP, MAD2L2, MAEA, MAF1, MAFG, MAGEB2, MAGOHB, MAL2, MALT1, MAN1B1, MAN2B1, MANBA, MANEAL, MAP1LC3B, MAP2K1, MAP2K2, MAP2K6, MAP4K4, MAP7, MAPK1, MAPK14, MAPK4, MAPK6, MAPK9, MAPKAP1, MAPKAPK2, MAPKAPK5, MAPRE1, MARCKS, MARK3, MARVELD1, MASTL, MAT2A, MAZ, MBNL1, MBOAT1, MBOAT7, MCAM, MCCC2, MCFD2, MCM3, MCM5, MCMBP, MCOLN1, MCRIP1, MCRS1, MDM2, ME1, ME2, MEAF6, MECP2, MED10, MED19, MED25, MED27, MED28, MED6, MED8, MEGF9, MEMO1, MEPCE, MESD, METAP2, METTL17, METTL23, METTL26, METTL3, METTL9, MFAP1, MFF, MFN1, MFN2, MFSD1, MGST1, MIA2, MICOS13, MIEN1, MIER1, MIF, MIGA1, MINDY1, MINDY3, MIS12, MIS18A, MITD1, MKI67, MKKS, MKNK1, MKRN2, MLEC, MLF2, MLST8, MLX, MMUT, MNAT1, MOB1A, MOCOS, MORN2, MOSPD1, MOV10, MPDU1, MPI, MPV17, MPZL1, MRC2, MRI1, MRM2, MRPL1, MRPL10, MRPL11, MRPL13, MRPL14, MRPL16, MRPL17, MRPL20, MRPL23, MRPL27, MRPL28, MRPL30, MRPL33, MRPL34, MRPL38, MRPL39, MRPL4, MRPL40, MRPL41, MRPL42, MRPL43, MRPL44, MRPL45, MRPL47, MRPL49, MRPL52, MRPL53, MRPL54, MRPL55, MRPL58, MRPS12, MRPS15, MRPS16, MRPS17, MRPS18A, MRPS18C, MRPS22, MRPS23, MRPS26, MRPS27, MRPS30, MRPS34, MRPS35, MRPS7, MRS2, MRTO4, MSH6, MSI2, MSMO1, MSN, MSRB2, MTA1, MTBP, MTCH1, MTCH2, MTERF3, MTG1, MTMR2, MTO1, MTRF1, MTUS1, MTX1, MTX2, MYBL2, MYC, MYDGF, MYG1, MYH9, MYL6B, MYL9, MYO1C, MYOF, MYPN, NAA10, NAA20, NAA50, NACA, NADK, NADK2, NAE1, NAGK, NAMPT, NAPA, NAXD, NBR1, NCAPH, NCBP2, NCKAP1, NCOA4, NCOA7, NCS1, NCSTN, NDEL1, NDFIP1, NDFIP2, NDUFA1, NDUFA12, NDUFA2, NDUFA3, NDUFA5, NDUFA6, NDUFA7, NDUFA8, NDUFA9, NDUFAB1, NDUFAF1, NDUFAF3, NDUFAF8, NDUFB1, NDUFB10, NDUFB3, NDUFB5, NDUFB6, NDUFB7, NDUFB8, NDUFB9, NDUFS4, NDUFS6, NDUFS7, NDUFV1, NDUFV2, NECTIN2, NEGR1, NEIL3, NEK2, NEK6, NEK7, NENF, NFE2L1, NFKB2, NFKBIA, NFU1, NHERF2, NHP2, NIBAN2, NIF3L1, NINJ1, NIPSNAP1, NIPSNAP2, NME3, NMRAL1, NNMT, NOAZFP, NOB1, NOL3, NOP10, NOP16, NPC1, NPEPPS, NPM1, NPNT, NPTN, NQO2, NR1D2, NR2F6, NR4A2, NRAS, NSA2, NSDHL, NSFL1C, NSMCE1, NSMCE4A, NSUN2, NT5C, NT5C2, NT5DC1, NT5DC2, NTPCR, NUB1, NUCB2, NUDCD2, NUDT5, NUDT6, NUMB, NUP107, NUP133, NUP153, NUP160, NUP188, NUP205, NUP210, NUP50, NUP58, NUP85, NUP88, NUP98, NUS1, NUSAP1, NUTF2, OAT, OAZ2, OCIAD1, OCIAD2, OCRL, OGDH, OGFOD1, OLFM1, OLR1, OPA1, ORC5, ORC6, ORMDL1, ORMDL2, OS9, OSBPL9, OSER1, OSGEP, OST4, OSTF1, OTUB1, OTUD5, OXA1L, OXCT1, OXSR1, P3H1, P3H2, P4HA1, P4HA2, PABPC1, PACSIN2, PACSIN3, PAF1, PAICS, PAIP2, PAK1IP1, PAK2, PALLD, PAPOLA, PAPSS2, PARN, PARP2, PARP4, PBXIP1, PC, PCBD1, PCBP1, PCBP2, PCCB, PCDH10, PCGF1, PCID2, PCLAF, PCNA, PCNP, PCYOX1, PCYT1A, PDCD6IP, PDCD7, PDCL, PDE3B, PDE6D, PDE8A, PDHA1, PDIA3, PDIA4, PDLIM1, PDRG1, PDS5A, PDXDC1, PDXK, PDZD11, PEA15, PEF1, PEG10, PEMT, PEPD, PES1, PEX11B, PFDN1, PFDN5, PFKL, PFKM, PFKP, PGAM1, PGGT1B, PGLS, PGM1, PGRMC2, PHB1, PHF10, PHF23, PHF3, PHF5A, PHF6, PHGDH, PHIP, PHKB, PHPT1, PI4K2B, PI4KB, PIAS1, PICALM, PIGC, PIGK, PIGO, PIGS, PIGT, PIH1D1, PIK3C2A, PIK3CB, PIK3R3, PIM3, PIN1, PINK1, PIP4P1, PIP5K1A, PISD, PITHD1, PITPNB, PJA2, PKN2, PLA2G4A, PLAAT3, PLD3, PLIN3, PLK1, PLOD2, PLOD3, PLP2, PLRG1, PLXNB2, PMAIP1, PMM1, PMM2, PMPCA, PMPCB, PMVK, PNN, PNP, PNPLA2, PNRC1, POC1A, PODXL2, POFUT1, POLA2, POLB, POLDIP2, POLDIP3, POLE4, POLR1C, POLR2A, POLR2C, POLR2E, POLR2G, POLR2J, POLR2K, POLR3C, POLR3D, POLR3GL, PPA1, PPA2, PPAT, PPCS, PPHLN1, PPIA, PPIB, PPIC, PPIF, PPIG, PPIP5K2, PPM1B, PPP1CA, PPP1R12A, PPP1R12C, PPP1R14B, PPP1R15B, PPP1R2, PPP1R35, PPP1R3C, PPP1R7, PPP2R1A, PPP2R5C, PPP4C, PPP5C, PPP6C, PPP6R3, PPT1, PRC1, PRCC, PRCP, PRDX1, PRDX4, PREB, PRELID1, PRIM2, PRKAA1, PRKAB2, PRKACA, PRKAG1, PRKAR1A, PRKCSH, PRKRA, PRMT2, PRMT3, PRMT7, PRORP, PROS1, PRPF18, PRPF19, PRPF3, PRPF31, PRPF38B, PRPF4, PRPF6, PRPF8, PRPS1, PRPS2, PRPSAP2, PRR13, PRSS23, PRSS56, PRSS8, PRUNE1, PRXL2A, PSIP1, PSMA3, PSMA4, PSMB10, PSMB2, PSMB5, PSMB6, PSMB7, PSMC3, PSMC4, PSMD1, PSMD10, PSMD11, PSMD13, PSMD2, PSMD3, PSMD5, PSME1, PSME2, PSME3, PSME4, PSMF1, PSMG2, PSPH, PTGR1, PTK2, PTP4A2, PTPA, PTPMT1, PTPN1, PTPN11, PTPRM, PTRH2, PTS, PTTG1, PTTG1IP, PUDP, PUF60, PUM3, PWP1, PXDC1, PXDN, PXMP2, PXN, PYCR1, PYCR2, PYGL, PYGO2, PYM1, QDPR, QKI, QPRT, RAB10, RAB11A, RAB12, RAB13, RAB17, RAB18, RAB1B, RAB21, RAB22A, RAB24, RAB2A, RAB34, RAB5A, RAB5B, RAB6A, RAB7A, RAB9A, RABGGTA, RACGAP1, RAD17, RAD23A, RAD23B, RAF1, RAMAC, RAN, RANBP9, RAP1A, RAP2C, RARS2, RASIP1, RB1, RBBP4, RBBP6, RBCK1, RBFOX2, RBL2, RBM23, RBM28, RBM3, RBM42, RBM4B, RBM5, RBM6, RBM8A, RCC1L, RCC2, RCOR3, RDH10, RDX, REEP5, RELA, RER1, RETREG1, RETREG2, RETSAT, REV3L, REXO2, RFC3, RFC4, RFC5, RFXANK, RHBDD2, RHEB, RHOA, RHOC, RHOG, RHOV, RIC8A, RIMOC1, RIN2, RIOK3, RITA1, RLIG1, RMND5B, RNASEH2B, RNASEH2C, RNF10, RNF11, RNF114, RNF115, RNF14, RNF181, RNF185, RNF25, RNF34, RNF7, RNH1, RNMT, RNPEP, RNPS1, ROCK2, ROGDI, ROMO1, RORC, RPA2, RPAP3, RPE, RPF1, RPF2, RPL11, RPL18, RPL22, RPL22L1, RPL24, RPL26L1, RPL27, RPL31, RPL35, RPL35A, RPL36AL, RPL37A, RPL39L, RPL6, RPL7, RPL7L1, RPL9, RPLP0, RPLP1, RPN2, RPRD1A, RPS15, RPS19, RPS19BP1, RPS21, RPS23, RPS25, RPS26, RPS27, RPS28, RPS4X, RPS5, RPS6, RPS6KB2, RPS6KC1, RPUSD3, RRAGA, RRAGC, RRBP1, RRM1, RRM2, RRP36, RSRC1, RSRC2, RSRP1, RTL8A, RTL8C, RTN3, RUFY1, RUSF1, RWDD2B, S100A10, S100A13, S100A16, S100A6, S100P, SACM1L, SAMM50, SAP18, SAP30BP, SAR1A, SART3, SAT1, SAYSD1, SBDS, SCAF11, SCAF8, SCAMP3, SCAND1, SCARB1, SCFD1, SCML1, SCOC, SCP2, SCPEP1, SCRN2, SDF2, SDF2L1, SDF4, SDHA, SDHAF2, SDHAF3, SDHB, SDHC, SEC13, SEC22B, SEC23A, SEC23B, SEC24C, SEC31A, SEC62, SEL1L3, SELENBP1, SELENOW, SEMA3C, SENP2, SEPHS1, SEPHS2, SERINC1, SERINC3, SERP1, SERPINB1, SERPINB6, SERPINE2, SERPINH1, SERTAD3, SET, SETD2, SETD3, SETD5, SETDB1, SF3A1, SF3A3, SFN, SFPQ, SFXN1, SFXN2, SFXN4, SGF29, SGPP1, SH2D4A, SH3BGRL3, SH3BP4, SH3BP5, SH3GL1, SH3GL2, SHMT1, SHOC2, SIAH2, SIGMAR1, SIK1, SIL1, SIN3B, SIVA1, SKIC3, SKIC8, SKP1, SLBP, SLC11A2, SLC12A3, SLC16A1, SLC16A3, SLC1A5, SLC25A11, SLC25A16, SLC25A24, SLC25A36, SLC25A37, SLC25A4, SLC25A40, SLC26A2, SLC27A2, SLC2A1, SLC2A4RG, SLC30A1, SLC30A5, SLC30A9, SLC33A1, SLC33A2, SLC35A4, SLC35B1, SLC35B3, SLC35E3, SLC38A1, SLC39A10, SLC39A14, SLC39A6, SLC43A3, SLC48A1, SLC6A6, SLC71A2, SLC7A11, SLC7A5, SLC7A6OS, SLC9D1, SLF1, SLFN12, SLK, SLMAP, SMARCA1, SMARCC1, SMARCD1, SMARCE1, SMC5, SMC6, SMG5, SMG9, SMOX, SMPD1, SMS, SMU1, SMUG1, SMYD3, SNAI2, SNAP23, SNAP29, SNAPIN, SNF8, SNRNP200, SNRNP25, SNRNP35, SNRNP48, SNRNP70, SNRPA, SNRPA1, SNRPC, SNRPD3, SNRPE, SNRPF, SNUPN, SNX1, SNX12, SNX13, SNX14, SNX17, SNX25, SNX3, SNX6, SNX7, SOCS3, SOD2, SORD, SOS2, SPAG5, SPAG7, SPAG9, SPART, SPECC1, SPIN1, SPIRE1, SPNS1, SPOP, SPPL2A, SPR, SPTAN1, SPTSSA, SQLE, SQSTM1, SRA1, SRI, SRP68, SRP72, SRP9, SRPK2, SRPRA, SRRD, SRRM1, SRRM2, SRRT, SRSF11, SRSF4, SRSF5, SRSF6, SRSF7, SRXN1, SSBP3, SSR3, STAG2, STAM, STAMBPL1, STARD3NL, STAT1, STAT2, STAT3, STIP1, STK16, STK17A, STK25, STK26, STK3, STK38, STMP1, STOM, STOML2, STRAP, STT3B, STX10, STX4, STX5, STX6, STXBP3, STYXL1, SUCLA2, SUCLG1, SUDS3, SUGP1, SUGP2, SULT1A1, SUMF1, SUMO2, SUPT16H, SUPT5H, SUPT6H, SUPV3L1, SURF1, SURF4, SWI5, SYAP1, SYF2, SYNGR2, SYNM, TACC1, TADA2A, TADA3, TAF10, TAF11, TAF12, TAF15, TAF1A, TAF6, TAF9B, TANK, TARDBP, TARS2, TAX1BP1, TBC1D15, TBC1D7, TBCB, TBCC, TBK1, TBL1XR1, TBX3, TCEA1, TCEAL3, TCEAL8, TCEAL9, TCERG1, TCTN3, TDRKH, TENT5A, TERF2IP, TES, TFAP2A, TFB2M, TFCP2, TFDP1, TFE3, TFPI, TGFBI, TGIF1, THAP7, THOC1, THOC5, THRAP3, TIA1, TIMCC, TIMM10, TIMM17A, TIMM17B, TIMM21, TIMM23, TIMM50, TIMM8A, TIMM8B, TIMM9, TIMMDC1, TIMP1, TIMP3, TINF2, TK1, TLE5, TLK1, TM2D1, TM2D3, TM7SF3, TM9SF1, TM9SF2, TM9SF3, TMC7, TMCO6, TMED1, TMED10, TMED3, TMED4, TMED5, TMED9, TMEM101, TMEM106C, TMEM107, TMEM123, TMEM126A, TMEM131, TMEM138, TMEM141, TMEM147, TMEM14B, TMEM165, TMEM179B, TMEM18, TMEM184C, TMEM214, TMEM219, TMEM237, TMEM263, TMEM267, TMEM50A, TMEM62, TMEM69, TMEM87A, TMEM97, TMEM9B, TMOD3, TMPRSS3, TMX1, TNFAIP1, TNFAIP3, TNFRSF10B, TNFRSF1A, TNFSF9, TNIP1, TNNC1, TNPO3, TOB1, TOM1L1, TOMM22, TOMM40, TOMM5, TOMM6, TOMM70, TOP1, TOP2A, TOPBP1, TOR1A, TOR1B, TP53I3, TPD52, TPD52L1, TPGS2, TPI1, TPP1, TPRA1, TPRKB, TPX2, TRA2A, TRAF4, TRAF7, TRAFD1, TRAM1, TRAP1, TRAPPC2L, TRAPPC3, TRAPPC5, TRAPPC6B, TRAPPC8, TRIAP1, TRIB3, TRIM37, TRIM38, TRIM44, TRIM68, TRIP10, TRIP12, TRIP13, TRIP4, TRIP6, TRIR, TRMO, TRMT1, TRMT112, TROAP, TRPC4AP, TRPM7, TRUB2, TSC22D1, TSC22D3, TSEN15, TSFM, TSKU, TSLIG1, TSLIG3A, TSLIG3B, TSPAN4, TSPAN6, TSPYL1, TSPYL2, TST, TTC1, TTC39C, TTC5, TTC7A, TUBB6, TUBG1, TUBGCP3, TUT4, TWF1, TWIST2, TXLNA, TXN, TXN2, TXNDC11, TXNDC15, TXNDC17, TXNDC9, TXNIP, TXNL1, TXNRD2, TYK2, TYW2, U2AF2, UAP1, UBA3, UBA5, UBB, UBE2C, UBE2D2, UBE2D3, UBE2E1, UBE2G1, UBE2G2, UBE2H, UBE2I, UBE2J1, UBE2J2, UBE2L3, UBE2T, UBE2Z, UBE3C, UBE4A, UBL5, UBP1, UBQLN1, UBR4, UBXN1, UBXN4, UBXN6, UCHL3, UCHL5, UFC1, UFD1, UGGT1, UNC45A, UNKL, UQCC1, UQCC3, UQCR11, UQCRC1, UQCRFS1, UQCRH, UROD, USH1C, USO1, USP14, USP22, USP33, USP48, USP5, USP8, UTP11, UTP4, UTP6, UXS1, VAC14, VAMP2, VAPA, VASP, VAT1, VBP1, VCF1, VCL, VDAC1, VDAC2, VDAC3, VEGFA, VEGFB, VEZT, VIM, VIRMA, VMP1, VOPP1, VPS26A, VPS28, VPS29, VPS35, VPS45, VPS4A, VPS54, VTA1, VTI1B, VTN, VWA5A, WAC, WARS1, WASF2, WASHC5, WBP11, WDR13, WDR19, WDR3, WDR37, WDR41, WDR45, WDR6, WDR77, WEE1, WFDC1, WIPI2, WNK1, WRNIP1, WSB2, WTAP, WWTR1, XAB2, XPNPEP1, XPO1, XPO6, XPO7, XRCC5, XRCC6, XRN2, YAE1, YARS1, YIF1A, YIPF2, YIPF3, YIPF5, YKT6, YME1L1, YPEL5, YRDC, YTHDC2, YTHDF3, YWHAE, YWHAG, YWHAH, YY1, ZBED5, ZBTB35, ZBTB7B, ZC3H15, ZC3H7A, ZC3HAV1, ZC3HC1, ZCCHC17, ZCRB1, ZDHHC16, ZDHHC4, ZFAND1, ZFAND3, ZFAND5, ZFAND6, ZFP36L2, ZFPL1, ZFR, ZFX, ZFYVE16, ZFYVE19, ZFYVE21, ZMAT3, ZMPSTE24, ZMYND19, ZNF146, ZNF195, ZNF24, ZNF281, ZNF384, ZNF410, ZNF451, ZNF511, ZNF580, ZNF593, ZNF75A, ZNF764, ZNHIT1, ZNHIT3, ZNRD2, ZPR1, ZWINT, ZZZ3
